Paper: PMC12111829
Source: Rummagene, which extracts columns of genes from supplementary tables. Genes are given as human symbols even where the study used another organism, and not in the table's order.

Column: ijms-26-04925.nxml-Table_2-Family
Genes (29): SHD, ANKS3, MGA, TP53BP1, NFXL1, PRR22, ITPR2, ADGRL3, CACNA1H, CATSPERD, RLF, ANKRD49, INSR, N4BP2, CHAF1A, CNGA1, WDR19, TSC2, CCS, STXBP2, PC, EPHA1, TYRO3, KIAA1549, LCMT2, ZXDA, CATSPER2, ZNF493, PDIA2
